Paper: PMC9412053
Gene lists read by software from the paper's tables and supplementary files (Rummagene). Names were converted to human gene symbols, whatever the organism studied; row order is not kept.

Column: Table4.XLSX-Sheet1-Unnamed_1
Caption: Click here for additional data file
Genes (223): ABL2 ACSL5 ADCY3 ADCY8 ALDH9A1 ANGPTL1 ANKFY1 ANKRD28 APH1A ARHGAP6 ARHGEF33 ARID3A ASAP1 ASAP3 ASCC2 ATG3 ATL2 ATP1B1 ATP2A3 BEND7 BLZF1 BTD C1QBP CABP7 CADM1 CAMKK1 CASQ2 CASTOR2 CCDC181 CCDC3 CENPL CENPO CFD CHCHD3 CHD1L CHGB CLCN4 CLIC4 CLIP2 CLK3 COL26A1 COL9A1 COLQ COX19 COX5A CPLX3 CRLS1 CSK CYB5D2 CYP1A1 CYP1A2 CYP2W1 DARS2 DERL2 DNAJC27 DNM3 DUSP5 EDC3 EFR3B EIF4A3 ELP3 ENSA EPB41 EPS15 EXOC4 F5 FAM135A FAM20B FAM219B FAM78B FASLG FBXO16 FCRL4 FGF22 FRMD4A FSTL3 GALM GEMIN6 GET4 GINS1 GMEB1 GOLPH3L GPAM GPCPD1 GREM2 GRIN3B GRXCR2 GTF2IRD1 HACL1 HMGCS2 HNRNPLL HORMAD1 HORMAD2 ID3 IFT22 KHDC4 KLHL20 LAPTM4A LARS1 LDLRAP1 LIN9 LOXL1 LRRC52 LRRTM4 MACO1 MAN1C1 MAP4K3 MATN3 MCL1 MCM10 MCM8 MECR MED16 MGST3 MID1 MORN2 MPI MRPS21 MTFR1L MTMR3 NCMAP NCOA1 NF2 NHLH2 NME7 NOTCH2 NRDC NUF2 NUP88 OPTN OSBPL9 P2RX1 PALM PARP1 PBX1 PDCD4 PDGFA PHYH PIGC PLEKHB2 PLPP6 PLPPR3 PLXNA4 PNOC POLRMT PPCDC PRDX6 PRKAB2 PRKAR1B PRPF3 PTBP1 PTPRT PTPRU PTRHD1 PUM2 R3HDM4 RAB3B RABEP1 RALGPS2 RBM7 RCC1L REG4 REXO2 RGS7 RGS8 RHCE RIT1 RNF126 RPAIN RPP25 RPRD2 RSRP1 RUNX3 SCAMP2 SCAMP5 SDC1 SEC22B SH3RF2 SHLD1 SHROOM2 SLC19A2 SLC8A1 SMC3 SOS1 SPNS2 SPNS3 SRRM1 SRSF4 SRSF7 SUCO SUN1 SYF2 SYT11 TADA1 TAF12 TCEA3 THUMPD2 TMCO1 TMEM259 TMEM39A TMEM50A TNFSF13B TOR3A TRMT6 TRNAU1AP TTC32 TTC39A UBE2G1 UCK2 UQCR10 VANGL1 VTI1A WDR18 WDR35 WWC3 YTHDF2 YWHAZ ZBTB32 ZDHHC6 ZMAT5 ZNF395 ZNF706 ZZEF1

Column: Table2.xlsx-Main_pathways-Unnamed_1
Caption: Click here for additional data file
Genes (61): ACSL5 ACTB ADCY3 ADCY8 AGK ALDH9A1 ASAP1 ASAP3 ATF2 BTRC CADM1 CADM3 CD80 CD86 CDH5 COL9A1 CRLS1 CYP1A1 CYP1A2 DGKE DNM3 DUSP16 DUSP5 FASLG FGF18 FGF22 GALM GAPDH GDF7 GPAM GPCPD1 GREM2 HK2 HMGCS2 ID3 IL1B ITGB3 LDLRAP1 LPAR5 LRP6 MAP4K3 MECOM MECR MPZ MTMR3 NF2 PDGFA PEMT PRKAB2 PRKCI RAB11FIP4 RABEP1 RPS6KA2 RPS6KA5 SDC1 SH3KBP1 SOS1 SSX2IP TGFA VANGL1 WIPF1

Column: Table2.xlsx-KEGG_of_hexanal-Unnamed_7
Caption: Click here for additional data file
Genes (18): ALDH9A1 APH1A ATG3 ATP1B1 CASQ2 COL9A1 DARS2 EPS15 GREM2 LAPTM4A MCL1 MGST3 MID1 MRPS21 NME7 PRPF3 TNFSF13B VANGL1

Column: Table2.xlsx-KEGG_of_benzaldehyde-Unnamed_7
Caption: Click here for additional data file
Genes (9): ATP2A3 B4GALT3 DERL2 ITGB3 NUP88 PPOX RPS6KA2 SDHC USP21

Column: Table2.xlsx-KEGG_of_E_E_-2_4-nonadienal-Unnamed_7
Caption: Click here for additional data file
Genes (10): BTRC CCR6 CD80 COQ6 ENTPD5 PNN POGLUT1 PRKCI RPS6KA2 SEC62

Column: Table2.xlsx-KEGG_of_octanal-Unnamed_7
Caption: Click here for additional data file
Genes (12): ADRA1A CDH5 DGKE EDEM2 IL1B MYH7B NT5DC4 OGDH POLR1D RAB11FIP4 TRIM25 VAMP7

Column: Table2.xlsx-KEGG_of_E_-2-decenal-Unnamed_7
Caption: Click here for additional data file
Genes (7): CGA GDF7 HK2 PCYOX1 RAD51C RPS6KA5 TGFA

Column: Table2.xlsx-KEGG_of_nonanal-Unnamed_7
Caption: Click here for additional data file
Genes (19): ACSL5 EDC3 GPAM ID3 MAN1C1 MECR MPI MTMR3 NF2 OPRD1 OPTN PDGFA PPCDC PRKAR1B RPP25 SRRM1 SRSF4 TAF12 VTI1A

Column: Table2.xlsx-KEGG_of_decanal-Unnamed_7
Caption: Click here for additional data file
Genes (6): BCL10 FGF18 LPAR3 PCBD2 SSX2IP XRCC3

Column: Table2.xlsx-KEGG_of_octadecanal-Unnamed_7
Caption: Click here for additional data file
Genes (18): ACTB AGK CASR CD86 CNP CREB3L2 DUSP16 EIF1B GAPDH LRP6 NT5M PEMT POMGNT1 PPP1R3D SSBP1 TNFRSF13B WEE2 WIPI2

Column: Table3.XLSX-Worksheet-Table_S3_Main_GO_terms_of_potential_candidate_genes
Caption: Click here for additional data file
Genes (43): ABL2 ACSL5 AGK ALDH9A1 ANKFY1 ARL6 ASAP1 ASPG ATF2 C1QBP CASR CCDC3 CRLS1 CRP DDAH1 DGKE DOC2B EFR3B ENTPD5 EPB41 EXOC8 FAM135A FAM20B GOLPH3L GPAM GPCPD1 HS1BP3 LDAH MECR MGST3 MTMR3 NDUFA13 NR4A3 OGDH OSBPL9 PCYOX1 PLPPR3 PRDX6 PRKCI RPS6KC1 SDHC SYT11 WIPI2

Column: Table1.xlsx-snp_total_aldehydes-Unnamed_5
Caption: Click here for additional data file
Genes (55): ABL2 ANGPTL1 ARHGEF33 ARID3A ATL2 CENPO CFD CHGB CRLS1 ELP3 FAM20B FAM78B FASLG FBXO16 FGF22 FSTL3 GALM GEMIN6 GPCPD1 GRIN3B GRXCR2 HNRNPLL LARS1 LIN9 LRRTM4 MAP4K3 MCM8 MED16 MORN2 NCOA1 PALM PARP1 PLPP6 PLPPR3 PNOC POLRMT PRDX6 PRKAB2 PTBP1 PTRHD1 R3HDM4 RALGPS2 RNF126 SH3RF2 SHLD1 SOS1 SRSF7 SUCO TADA1 THUMPD2 TMEM259 TOR3A TRMT6 WDR18 ZNF395

Column: Table1.xlsx-snp_total_aldehydes-Unnamed_24
Caption: Click here for additional data file
Genes (31): ABL2 ARHGEF33 ARID3A ATL2 CFD CHGB CRLS1 FAM78B FBXO16 FGF22 FSTL3 GALM GRIN3B GRXCR2 LARS1 LRRTM4 MAP4K3 MED16 PLPP6 PLPPR3 POLRMT PTRHD1 R3HDM4 SH3RF2 SHLD1 SOS1 SUCO THUMPD2 TMEM259 TOR3A ZNF395

Column: Table1.xlsx-indel_total_aldehydes-Unnamed_5
Caption: Click here for additional data file
Genes (72): ADCY3 ADCY8 ANKFY1 ARHGEF33 ASAP1 ATL2 ATP2A3 C1QBP CADM1 CAMKK1 CASTOR2 CENPO CHGB CLIP2 COL26A1 CRLS1 CYB5D2 DERL2 DNAJC27 DNM3 EFR3B EIF4A3 ELP3 FAM78B FASLG GALM GEMIN6 GINS1 GRXCR2 GTF2IRD1 HMGCS2 HNRNPLL IFT22 LARS1 LIN9 MAP4K3 MCM8 MORN2 NCOA1 NOTCH2 NUP88 P2RX1 PARP1 PIGC PLEKHB2 PLPP6 PNOC POU4F3 PRDX6 PRKAB2 PTRHD1 RABEP1 RBM7 RCC1L REG4 REXO2 RPAIN SEC22B SH3RF2 SHLD1 SLC8A1 SOS1 SPNS2 SPNS3 SRSF7 SUCO TADA1 TRMT6 UBE2G1 ZBTB32 ZNF395 ZZEF1

Column: Table1.xlsx-indel_total_aldehydes-Unnamed_24
Caption: Click here for additional data file
Genes (39): ADCY3 ADCY8 ANKFY1 ARHGEF33 ASAP1 ATL2 C1QBP CADM1 CAMKK1 CHGB CLIP2 COL26A1 CRLS1 CYB5D2 DERL2 DNM3 EFR3B FAM78B GALM GRXCR2 GTF2IRD1 HMGCS2 IFT22 LARS1 MAP4K3 NUP88 PIGC PLPP6 POU4F3 PTRHD1 RPAIN SH3RF2 SHLD1 SOS1 SPNS2 SPNS3 SUCO ZNF395 ZZEF1

Column: Table1.xlsx-total_aldehydes-protein_coding-Table_S1D_List_of_annotated_protein_coding_candidate_genes_for_total_aldehydes
Caption: Click here for additional data file
Genes (95): ABL2 ADCY3 ADCY8 ANGPTL1 ANKFY1 ARHGEF33 ARID3A ASAP1 ATL2 ATP2A3 C1QBP CADM1 CAMKK1 CASTOR2 CENPO CFD CHGB CLIP2 COL26A1 CRLS1 CYB5D2 DERL2 DNAJC27 DNM3 EFR3B EIF4A3 ELP3 FAM20B FAM78B FASLG FBXO16 FGF22 FSTL3 GALM GEMIN6 GINS1 GPCPD1 GRIN3B GRXCR2 GTF2IRD1 HMGCS2 HNRNPLL IFT22 LARS1 LIN9 LRRTM4 MAP4K3 MCM8 MED16 MORN2 NCOA1 NOTCH2 NUP88 P2RX1 PALM PARP1 PIGC PLEKHB2 PLPP6 PLPPR3 PNOC POLRMT POU4F3 PRDX6 PRKAB2 PTBP1 PTRHD1 R3HDM4 RABEP1 RALGPS2 RBM7 RCC1L REG4 REXO2 RNF126 RPAIN SEC22B SH3RF2 SHLD1 SLC8A1 SOS1 SPNS2 SPNS3 SRSF7 SUCO TADA1 THUMPD2 TMEM259 TOR3A TRMT6 UBE2G1 WDR18 ZBTB32 ZNF395 ZZEF1

Column: Table1.xlsx-snp_hexanal-Unnamed_5
Caption: Click here for additional data file
Genes (20): ALDH9A1 ARHGAP6 CENPL CLCN4 DARS2 KLHL20 LAPTM4A LRRC52 MATN3 MGST3 NUF2 PBX1 PUM2 SDC1 SHROOM2 TMCO1 TTC32 UCK2 WDR35 WWC3

Column: Table1.xlsx-snp_hexanal-Unnamed_24
Caption: Click here for additional data file
Genes (11): ALDH9A1 ARHGAP6 CLCN4 DARS2 LRRC52 SDC1 SHROOM2 TMCO1 TTC32 WDR35 WWC3

Column: Table1.xlsx-indel_hexanal-Unnamed_5
Caption: Click here for additional data file
Genes (56): ALDH9A1 APH1A ARHGAP6 ATG3 ATP1B1 BLZF1 CADM1 CASQ2 CCDC181 CENPL CHD1L CLCN4 COL9A1 DARS2 ENSA EPS15 F5 FAM135A FCRL4 GOLPH3L GREM2 HORMAD1 KHDC4 KLHL20 LAPTM4A LRRC52 MATN3 MCL1 MGST3 MID1 MRPS21 NHLH2 NME7 NRDC NUF2 OSBPL9 PRPF3 PUM2 RAB3B RGS7 RGS8 RIT1 RPRD2 SDC1 SHROOM2 SLC19A2 SYT11 TMCO1 TMEM39A TNFSF13B TTC32 TTC39A UCK2 VANGL1 WDR35 WWC3

Column: Table1.xlsx-indel_hexanal-Unnamed_24
Caption: Click here for additional data file
Genes (30): ALDH9A1 APH1A ARHGAP6 BLZF1 CADM1 CCDC181 CHD1L CLCN4 DARS2 F5 FAM135A GOLPH3L GREM2 HORMAD1 LRRC52 NME7 OSBPL9 RAB3B RGS8 SDC1 SHROOM2 SLC19A2 SYT11 TMCO1 TMEM39A TTC32 TTC39A VANGL1 WDR35 WWC3

Column: Table1.xlsx-hexanal-protein_coding-Table_S1G_List_of_annotated_protein_coding_candidate_genes_for_hexanal
Caption: Click here for additional data file
Genes (57): ALDH9A1 APH1A ARHGAP6 ATG3 ATP1B1 BLZF1 CADM1 CASQ2 CCDC181 CENPL CHD1L CLCN4 COL9A1 DARS2 ENSA EPS15 F5 FAM135A FCRL4 GOLPH3L GREM2 HORMAD1 KHDC4 KLHL20 LAPTM4A LRRC52 MATN3 MCL1 MGST3 MID1 MRPS21 NHLH2 NME7 NRDC NUF2 OSBPL9 PBX1 PRPF3 PUM2 RAB3B RGS7 RGS8 RIT1 RPRD2 SDC1 SHROOM2 SLC19A2 SYT11 TMCO1 TMEM39A TNFSF13B TTC32 TTC39A UCK2 VANGL1 WDR35 WWC3

Column: Table1.xlsx-snp_heptanal-Unnamed_5
Caption: Click here for additional data file
Genes (13): ANO8 BORCS8 CILP2 GATAD2A GTPBP3 HAPLN4 MAU2 NCAN NDUFA13 NR2C2AP RFXANK SUGP1 TM6SF2

Column: Table1.xlsx-snp_heptanal-Unnamed_24
Caption: Click here for additional data file
Genes (8): ANO8 CILP2 GTPBP3 HAPLN4 MAU2 NDUFA13 NR2C2AP TM6SF2

Column: Table1.xlsx-indel_heptanal-Unnamed_5
Caption: Click here for additional data file
Genes (7): ANGEL2 BATF3 FLVCR1 NSL1 RPS6KC1 TATDN3 VASH2

Column: Table1.xlsx-indel_heptanal-Unnamed_24
Caption: Click here for additional data file
Genes (5): BATF3 FLVCR1 RPS6KC1 TATDN3 VASH2

Column: Table1.xlsx-heptanal-protein_coding-Table_S1J_List_of_annotated_protein_coding_candidate_genes_for_heptanal
Caption: Click here for additional data file
Genes (20): ANGEL2 ANO8 BATF3 BORCS8 CILP2 FLVCR1 GATAD2A GTPBP3 HAPLN4 MAU2 NCAN NDUFA13 NR2C2AP NSL1 RFXANK RPS6KC1 SUGP1 TATDN3 TM6SF2 VASH2

Column: Table1.xlsx-snp_benzaldehyde-Unnamed_5
Caption: Click here for additional data file
Genes (34): ADAMTS4 ANKFY1 ATP2A3 B4GALT3 BOP1 CADM3 CAMKK1 CFAP126 CFAP45 CRP CYB5D2 DUSP23 FCRL4 HSF1 IFT22 IGSF9 MPC1L MPZ MROH1 NR1I3 P2RX1 PCP4L1 PPOX PRKN RPS6KA2 SCX SDHC SFT2D1 SHARPIN TAGLN2 TBXT TOMM40L USP21 ZZEF1

Column: Table1.xlsx-snp_benzaldehyde-Unnamed_24
Caption: Click here for additional data file
Genes (25): ADAMTS4 ANKFY1 B4GALT3 BOP1 CADM3 CAMKK1 CFAP126 CFAP45 CYB5D2 DUSP23 HSF1 IFT22 IGSF9 MROH1 PCP4L1 PPOX PRKN RPS6KA2 SDHC SFT2D1 SHARPIN TAGLN2 TOMM40L USP21 ZZEF1

Column: Table1.xlsx-indel_benzaldehyde-Unnamed_5
Caption: Click here for additional data file
Genes (27): ANKFY1 ATF2 ATP2A3 ATP5MC3 C1QBP CAMKK1 CHN1 CHRNA1 COL26A1 CRHR1 CYB5D2 DERL2 IFT22 ITGB3 METTL2B MPC1L NUP88 P2RX1 RABEP1 RPAIN RPS6KA2 SFT2D1 TBXT TLK2 WIPF1 ZNF618 ZZEF1

Column: Table1.xlsx-indel_benzaldehyde-Unnamed_24
Caption: Click here for additional data file
Genes (14): ANKFY1 C1QBP CAMKK1 COL26A1 CYB5D2 DERL2 IFT22 NUP88 RPAIN RPS6KA2 SFT2D1 TLK2 ZNF618 ZZEF1

Column: Table1.xlsx-benzaldehyde-protein_coding-Table_S1M_List_of_annotated_protein_coding_candidate_genes_for_benzaldehyd
Caption: Click here for additional data file
Genes (49): ADAMTS4 ANKFY1 ATF2 ATP2A3 ATP5MC3 B4GALT3 BOP1 C1QBP CADM3 CAMKK1 CFAP126 CFAP45 CHN1 CHRNA1 COL26A1 CRHR1 CRP CYB5D2 DERL2 DUSP23 FCRL4 HSF1 IFT22 IGSF9 ITGB3 METTL2B MPC1L MPZ MROH1 NUP88 P2RX1 PCP4L1 PPOX PRKN RABEP1 RPAIN RPS6KA2 SCX SDHC SFT2D1 SHARPIN TAGLN2 TBXT TLK2 TOMM40L USP21 WIPF1 ZNF618 ZZEF1

Column: Table1.xlsx-snp_E_E_-2_4-nonadienal-Unnamed_5
Caption: Click here for additional data file
Genes (14): ADPRH BCLAF3 CD80 DISC1 EIF1AX EXOC8 IGSF3 MAP7D2 POGLUT1 RHOU SH3KBP1 SPRTN TIMMDC1 TSNAX

Column: Table1.xlsx-snp_E_E_-2_4-nonadienal-Unnamed_24
Caption: Click here for additional data file
Genes (6): BCLAF3 DISC1 IGSF3 MAP7D2 RHOU SPRTN

Column: Table1.xlsx-indel_2_4-nonadienal_E_E_--Unnamed_5
Caption: Click here for additional data file
Genes (40): ADPRH ARL6 BTRC CCR6 CD80 CEP43 COQ6 ENTPD5 FAM161B FBXO33 GEMIN2 GPR160 IGSF3 KAZALD1 LBX1 LRRC31 LRRC34 LZTS2 MECOM MRPL43 PHC3 PNN POGLUT1 PRKCI RIOX2 RNASET2 RPS6KA2 SAMD7 SEC23A SEC62 SEMA4G SFXN3 SKIL SLF2 TIMMDC1 TLX1 TRAPPC6A TTLL2 UNC93A ZNF410

Column: Table1.xlsx-indel_2_4-nonadienal_E_E_--Unnamed_24
Caption: Click here for additional data file
Genes (23): BTRC CEP43 COQ6 ENTPD5 FAM161B FBXO33 IGSF3 KAZALD1 LRRC31 LRRC34 LZTS2 MECOM MRPL43 PHC3 PNN RPS6KA2 SAMD7 SEC23A SEMA4G SFXN3 SLF2 TTLL2 UNC93A

Column: Table1.xlsx-E_E_-2_4-nonadienal_protein-Table_S1P_List_of_annotated_protein_coding_candidate_genes_for_E_E_-2_4-nonadienal
Caption: Click here for additional data file
Genes (49): ADPRH ARL6 BCLAF3 BTRC CCR6 CD80 CEP43 COQ6 DISC1 EIF1AX ENTPD5 EXOC8 FAM161B FBXO33 GEMIN2 GPR160 IGSF3 KAZALD1 LBX1 LRRC31 LRRC34 LZTS2 MAP7D2 MECOM MRPL43 PHC3 PNN POGLUT1 PRKCI RHOU RIOX2 RNASET2 RPS6KA2 SAMD7 SEC23A SEC62 SEMA4G SFXN3 SH3KBP1 SKIL SLF2 SPRTN TIMMDC1 TLX1 TRAPPC6A TSNAX TTLL2 UNC93A ZNF410

Column: Table1.xlsx-indel_octanal-Unnamed_5; Table1.xlsx-octanal-protein_coding-Table_S1R_List_of_annotated_protein_coding_candidate_genes_for_octanal
Caption: Click here for additional data file
Genes (23): ADRA1A BEAN1 CALN1 CDH5 CKAP2L DGKE EDEM2 GALNT17 IL1B MYH7B NT5DC4 NUDCD3 OGDH POLR1D POU4F3 PPIA RAB11FIP4 SCPEP1 SLC20A1 TOX2 TRIM25 TRPC4AP VAMP7

Column: Table1.xlsx-indel_octanal-Unnamed_24
Caption: Click here for additional data file
Genes (12): ADRA1A CALN1 CKAP2L DGKE EDEM2 GALNT17 NT5DC4 NUDCD3 POLR1D RAB11FIP4 SLC20A1 TOX2

Column: Table1.xlsx-snp_E_-2-decenal-Unnamed_5
Caption: Click here for additional data file
Genes (8): BOP1 GDF7 HS1BP3 HSF1 LDAH LRRTM4 MROH1 SCX

Column: Table1.xlsx-snp_E_-2-decenal-Unnamed_24
Caption: Click here for additional data file
Genes (6): BOP1 GDF7 HS1BP3 HSF1 LRRTM4 MROH1

Column: Table1.xlsx-indel_E_-2-decenal-Unnamed_5
Caption: Click here for additional data file
Genes (28): BOP1 CCDC88C CGA COPA DGLUCY DOC2B GLOD4 GPR68 HK2 HSF1 HTR1E LDAH LRRTM4 MROH1 PCYOX1 PUM2 RAD51C RFLNB RHOB RPS6KA5 SCX SLC35A1 SMIM8 TGFA TIA1 TTC7B VPS53 ZNF292

Column: Table1.xlsx-indel_E_-2-decenal-Unnamed_24
Caption: Click here for additional data file
Genes (13): BOP1 CCDC88C DGLUCY DOC2B GPR68 HSF1 HTR1E LRRTM4 MROH1 PCYOX1 RAD51C RFLNB ZNF292

Column: Table1.xlsx-E_-2-decenal-protein_coding-Table_S1U_List_of_annotated_protein_coding_candidate_genes_for_E_-2-decenal
Caption: Click here for additional data file
Genes (30): BOP1 CCDC88C CGA COPA DGLUCY DOC2B GDF7 GLOD4 GPR68 HK2 HS1BP3 HSF1 HTR1E LDAH LRRTM4 MROH1 PCYOX1 PUM2 RAD51C RFLNB RHOB RPS6KA5 SCX SLC35A1 SMIM8 TGFA TIA1 TTC7B VPS53 ZNF292

Column: Table1.xlsx-snp_nonanal-Unnamed_5
Caption: Click here for additional data file
Genes (37): ACSL5 ANKRD28 ASAP3 BTD CHCHD3 CLIC4 COLQ EPB41 EXOC4 GET4 GMEB1 GPAM HACL1 ID3 LDLRAP1 MACO1 MAN1C1 MTFR1L NCMAP OPRD1 PDGFA PLXNA4 PRKAR1B RHCE RSRP1 RUNX3 SRRM1 SUN1 SYF2 TAF12 TCEA3 TECTB TMEM50A TRNAU1AP VTI1A YTHDF2 ZDHHC6

Column: Table1.xlsx-snp_nonanal-Unnamed_24
Caption: Click here for additional data file
Genes (22): ANKRD28 ASAP3 CHCHD3 CLIC4 COLQ GMEB1 GPAM LDLRAP1 MAN1C1 MTFR1L NCMAP OPRD1 PLXNA4 PRKAR1B RSRP1 RUNX3 SUN1 TCEA3 TMEM50A TRNAU1AP YTHDF2 ZDHHC6

Column: Table1.xlsx-indel_nonanal-Unnamed_5
Caption: Click here for additional data file
Genes (66): ASAP3 ASCC2 BEND7 CABP7 CCDC3 CHCHD3 CLIC4 CLK3 COX19 COX5A CPLX3 CSK CYP1A1 CYP1A2 CYP2W1 DUSP5 EDC3 EPB41 EXOC4 FAM219B FRMD4A GET4 GMEB1 HORMAD2 ID3 LDLRAP1 LOXL1 MACO1 MAN1C1 MCM10 MECR MPI MTFR1L MTMR3 NCMAP NF2 OPTN OTX2 PDCD4 PHYH PLXNA4 PPCDC PRKAR1B PTPRT PTPRU RHCE RPP25 RSRP1 RUNX3 SCAMP2 SCAMP5 SMC3 SRRM1 SRSF4 SUN1 SYF2 TAF12 TCEA3 TMEM50A TRNAU1AP ULK3 UQCR10 YTHDF2 YWHAZ ZMAT5 ZNF706

Column: Table1.xlsx-indel_nonanal-Unnamed_24
Caption: Click here for additional data file
Genes (37): ASAP3 ASCC2 CABP7 CCDC3 CHCHD3 CLIC4 COX5A CYP2W1 DUSP5 FAM219B FRMD4A GMEB1 HORMAD2 LDLRAP1 LOXL1 MAN1C1 MCM10 MECR MPI MTFR1L NCMAP PHYH PLXNA4 PPCDC PRKAR1B PTPRT RPP25 RSRP1 RUNX3 SCAMP2 SCAMP5 SRSF4 SUN1 TCEA3 TMEM50A TRNAU1AP YTHDF2

Column: Table1.xlsx-nonanal-protein_coding-Table_S1X_List_of_annotated_protein_coding_candidate_genes_for_nonanal
Caption: Click here for additional data file
Genes (76): ACSL5 ANKRD28 ASAP3 ASCC2 BEND7 BTD CABP7 CCDC3 CHCHD3 CLIC4 CLK3 COLQ COX19 COX5A CPLX3 CSK CYP1A1 CYP1A2 CYP2W1 DUSP5 EDC3 EPB41 EXOC4 FAM219B FRMD4A GET4 GMEB1 GPAM HACL1 HORMAD2 ID3 LDLRAP1 LOXL1 MACO1 MAN1C1 MCM10 MECR MPI MTFR1L MTMR3 NCMAP NF2 OPRD1 OPTN OTX2 PDCD4 PDGFA PHYH PLXNA4 PPCDC PRKAR1B PTPRT PTPRU RHCE RPP25 RSRP1 RUNX3 SCAMP2 SCAMP5 SMC3 SRRM1 SRSF4 SUN1 SYF2 TAF12 TCEA3 TECTB TMEM50A TRNAU1AP UQCR10 VTI1A YTHDF2 YWHAZ ZDHHC6 ZMAT5 ZNF706

Column: Table1.xlsx-snp_decanal-Unnamed_5
Caption: Click here for additional data file
Genes (12): BCL10 DDAH1 DNAI3 FGF18 LPAR3 MCOLN2 MCOLN3 NPM1 RANBP17 SSX2IP SYDE2 TLX3

Column: Table1.xlsx-snp_decanal-Unnamed_24
Caption: Click here for additional data file
Genes (6): DNAI3 MCOLN2 MCOLN3 RANBP17 SYDE2 TLX3

Column: Table1.xlsx-indel_decanal-Unnamed_5
Caption: Click here for additional data file
Genes (26): ASPG ATP5MJ BCL10 C5orf24 CAMLG DDAH1 DDX46 DNAI3 FGF18 JADE2 LPAR3 MCOLN2 MCOLN3 NPM1 PCBD2 PPP1R13B RANBP17 RD3L SAR1B SEC24A SYDE2 TDRD9 TLX3 TXNDC15 XRCC3 ZFYVE21

Column: Table1.xlsx-indel_decanal-Unnamed_24
Caption: Click here for additional data file
Genes (14): ASPG C5orf24 DDX46 DNAI3 JADE2 MCOLN2 MCOLN3 PPP1R13B RANBP17 RD3L SYDE2 TDRD9 TLX3 TXNDC15

Column: Table1.xlsx-decanal-protein_coding-Table_S1AA_List_of_annotated_protein_coding_candidate_genes_for_decanal
Caption: Click here for additional data file
Genes (27): ASPG ATP5MJ BCL10 C5orf24 CAMLG DDAH1 DDX46 DNAI3 FGF18 JADE2 LPAR3 MCOLN2 MCOLN3 NPM1 PCBD2 PPP1R13B RANBP17 RD3L SAR1B SEC24A SSX2IP SYDE2 TDRD9 TLX3 TXNDC15 XRCC3 ZFYVE21

Column: Table1.xlsx-snp_octadecanal-Unnamed_5
Caption: Click here for additional data file
Genes (30): ACTB APOOL CASR CHM CNP CSTA CSTB EIF1B EYA1 FAM162A FAM217B FBXL18 FBXO40 FSCN1 KPNA1 LACTB2 MIX23 MRPL51 NCAPD2 POF1B PPP1R3D RNF216 SCNN1A SLC29A4 TAPBPL TRAM1L1 VAMP1 WIPI2 XKR9 ZNF711

Column: Table1.xlsx-snp_octadecanal-Unnamed_24
Caption: Click here for additional data file
Genes (12): CASR CSTA EIF1B EYA1 FAM162A FAM217B FBXO40 POF1B PPP1R3D RNF216 SLC29A4 ZNF711

Column: Table1.xlsx-indel_octadecanal-Unnamed_5
Caption: Click here for additional data file
Genes (61): ACTB AGK BORCS5 CASR CD86 CNP COPS3 COPS7A CREB3L2 CREBL2 CSTA CSTB DENND11 DUSP16 EIF1B ERP44 EYA1 FAM162A FBXL18 FBXO40 FSCN1 GAPDH IFFO1 ING4 KPNA1 LAG3 LPAR5 LRP6 LRRC41 MANSC1 MED9 MIX23 MLF2 MPRIP MRPL51 NCAPD2 NOP2 NR4A3 NSUN4 NT5M PEMT PIANP PLD6 POMGNT1 RAD54L RASD1 RNF216 SCNN1A SLC29A4 SSBP1 STX17 TAPBPL TMEM178B TNFRSF13B TSPAN1 UQCRHL USP22 VAMP1 WEE2 WIPI2 ZNF384

Column: Table1.xlsx-indel_octadecanal-Unnamed_24
Caption: Click here for additional data file
Genes (27): AGK CASR CREB3L2 CSTA DENND11 DUSP16 EIF1B ERP44 EYA1 FAM162A FBXO40 IFFO1 LAG3 LPAR5 LRP6 LRRC41 MPRIP NOP2 NR4A3 NT5M PIANP PLD6 POMGNT1 RNF216 SLC29A4 USP22 WEE2

Column: Table1.xlsx-octadecanal-protein_coding-Table_S1AD_List_of_annotated_protein_coding_candidate_genes_for_octadecanal
Caption: Click here for additional data file
Genes (70): ACTB AGK APOOL BORCS5 CASR CD86 CHM CNP COPS3 COPS7A CREB3L2 CREBL2 CSTA CSTB DENND11 DUSP16 EIF1B ERP44 EYA1 FAM162A FAM217B FBXL18 FBXO40 FSCN1 GAPDH IFFO1 ING4 KPNA1 LACTB2 LAG3 LPAR5 LRP6 LRRC41 MANSC1 MED9 MIX23 MLF2 MPRIP MRPL51 NCAPD2 NOP2 NR4A3 NSUN4 NT5M PEMT PIANP PLD6 POF1B POMGNT1 PPP1R3D RAD54L RASD1 RNF216 SCNN1A SLC29A4 SSBP1 STX17 TAPBPL TMEM178B TNFRSF13B TRAM1L1 TSPAN1 UQCRHL USP22 VAMP1 WEE2 WIPI2 XKR9 ZNF384 ZNF711
